Gene lists read by software from the paper's tables and supplementary files (Rummagene). Names were converted to human gene symbols, whatever the organism studied; row order is not kept.

Genes (7): MTOR RIPK1 CSF1R LRRK2 CSNK1D ABL1 MAPK10
Column: fnagi-12-00242.nxml--Kinase
Caption: LRRK2, MAPK14, MTOR, RIPK1 and ROCK, discussed in the following sections and summarised in **Table 1**  Summary of kinases covered in manuscript with respect to function, disease association, inhibitors, and clinical developmentABL1CSNK1DCSF1RMAP3K12/DLKGSK3βJNK3LRRK2MAPK14/p38αMTORRIPK1ROCK

Paper: PMC7494159
